Source: Rummagene, which extracts columns of genes from supplementary tables. Genes are given as human symbols even where the study used another organism, and not in the table's order.

Genes (29): ADRA1A, ADRA1B, ADRA2B, ADRA2C, ADRB1, ADRB2, CHRM3, DRD1, DRD2, DRD4, GABBR1, GABBR2, GABRA1, GRIN2A, GRIN3A, GSTP1, HRH1, HRH3, HRH4, HTR1B, HTR1D, HTR1E, HTR2A, HTR3A, HTR5A, HTR6, HTR7, OPRK1, OPRM1
Column: pgen.1011793.s002.xlsx-Table_A_-_Scores-exposure

Genes (67): ADRA1A, ADRA1B, ADRA1D, ADRA2A, ADRA2B, ADRA2C, ADRB1, ADRB2, ADRB3, CALM1, CALY, CHRM1, CHRM2, CHRM3, CHRM4, CHRM5, DRD1, DRD2, DRD3, DRD4, DRD5, GABBR1, GABBR2, GABRA1, GABRA2, GABRA3, GABRA5, GABRB1, GABRG1, GABRG2, GABRG3, GRIN1, GRIN2A, GRIN2B, GRIN2C, GRIN2D, GRIN3A, GRIN3B, GSTP1, HRH1, HRH2, HRH3, HRH4, HTR1A, HTR1B, HTR1D, HTR1E, HTR1F, HTR2A, HTR2B, HTR2C, HTR3A, HTR5A, HTR6, HTR7, KCNH2, MCHR1, OPRD1, OPRK1, OPRM1, ORM1, ORM2, SIGMAR1, SLC18A2, SLC6A3, SLC6A4, SMPD1
Column: pgen.1011793.s002.xlsx-Table_C_-_Receptor_Ki_values-target

Genes (58): ADRA1A, ADRA1B, ADRA1D, ADRA2A, ADRA2B, ADRA2C, ADRB1, ADRB2, ADRB3, CALM1, CHRM1, CHRM2, CHRM3, CHRM4, CHRM5, DRD1, DRD2, DRD3, DRD4, DRD5, GABBR1, GABBR2, GABRA1, GABRB1, GABRG1, GRIN1, GRIN2A, GRIN2B, GRIN2D, GRIN3A, GRIN3B, GSTP1, HRH1, HRH2, HRH3, HRH4, HTR1A, HTR1B, HTR1D, HTR1E, HTR2A, HTR2B, HTR3A, HTR5A, HTR6, HTR7, KCNH2, MCHR1, OPRD1, OPRK1, OPRM1, ORM1, ORM2, SIGMAR1, SLC18A2, SLC6A3, SLC6A4, SMPD1
Column: pgen.1011793.s002.xlsx-Table_D_-_Exposure_SNP_Map-EXPOSURE

Paper: PMC12321077
